Gene lists read by software from the paper's tables and supplementary files (Rummagene). Names were converted to human gene symbols, whatever the organism studied; row order is not kept.

Genes (32): ACP3, AGR2, ASPN, AZGP1, C7, CDH17, CEACAM5, CHGA, CHI3L1, EPCAM, FABP1, GATA3, IGFBP7, KRT13, KRT14, KRT15, KRT19, LGALS4, MGP, NPY1R, PCP4, PEG3, PIGR, RPS11, RPS4Y1, S100A8, SCGB2A2, SFN, SFRP1, SPINK1, TACSTD2, TSPAN8
Column: fonc-09-00354.nxml--Symbol
Caption: tumors from other types of tumors. These genes are described in more detail in **Table 4**  Description of 17 up-regulated and 15 down-regulated genes in triple-negative breast cancerAZGP1KRT19RPS11SFRP1EPCAMTACSTD2MGPSFNGATA3S100A8CHI3L1KRT15KRT14NPY1RASPNPEG3SCGB2A2SPINK1PIGRKRT13RPS4Y1CHGAFABP1TSPAN8ACPPLGALS4CDH17PCP4C7AGR2IGFBP7CEACAM5

Paper: PMC6513966
